Gene lists read by software from the paper's tables and supplementary files (Rummagene). Names were converted to human gene symbols, whatever the organism studied; row order is not kept.

Genes (5): PLXDC2, CD99, CLU, LAMA2, CD14
Column: DataSheet_1.doc-3-Protein_name
Caption: Figure 1 . BMI and serum biochemistry of the human subjects were analyzed ( **Supplementary Table 1**)  Click here for additional data file

Genes (7): F10, CLU, LAMA2, GPX3, APOH, TTR, A2M
Column: DataSheet_1.doc-4-Protein_name
Caption: Figure 1 . BMI and serum biochemistry of the human subjects were analyzed ( **Supplementary Table 1**)  Click here for additional data file

Genes (6): CD14, LAMA2, PLXDC2, CLU, CD99, SAA2
Column: fendo-12-641336.nxml--Biomarkers
Caption: was 0.9, 1, 1, 0.9, 0.5, 0.7, and 0.5, respectively ( Figure 5 and **Table 1**)  Diagnostic value of serum LAMA2, MLL4, PLXDC2, CD14, CLU, CD99 and SAA2, FBG and HbA1C level for pre-diabetesLAMA2MLL4PLXDC2CD14CLUCD99SAA2LAMA2+MLL4 +PLXDC2FBGHbA1CFBG+ HbA1C

Paper: PMC8113970
